Paper: PMC4190045
Source: Rummagene, which extracts columns of genes from supplementary tables. Genes are given as human symbols even where the study used another organism, and not in the table's order.

Column: v1.xml-Table_1-Gene
Genes (16): IRAK2, IL1A, HGF, TSLP, TWIST1, GDF15, PTHLH, LIF, TNFSF10, CXCR4, CD82, IL6, TNFAIP6, MMP1, SOD2, SFRP1
